Source: Rummagene, which extracts columns of genes from supplementary tables. Genes are given as human symbols even where the study used another organism, and not in the table's order.

Genes (48): ACOT12 ADGRV1 ANKDD1B ARHGEF39 ARSK ATP5ME AUH B4GALT1 CD180 CHSY3 CMYA5 CNTLN CRHBP CWC27 EGFL6 EN1 EN2 ENPP3 EYA4 FBN3 FREM1 GCG GTSE1 HDC KIAA1328 KIF24 KIF27 LRRC17 LUM OGN OXSR1 OXT PGR POSTN SACK1B SLC27A6 SLC6A4 SMC2 SPARCL1 SVEP1 TLN1 TMC1 TPH2 TSTD2 UTS2B VSX2 WDR36 XRCC4
Column: pone.0153879.s003.docx-0-Gene
Caption: list of the 98 genes overlapping on the top lists can be found in **S3 Table**  Differentially expressed (DE) genes found among the top 1000 DE genes from each treatment in the parental generation.(DOCX)  Click here for additional data file

Genes (109): ABCB11 ADAMTS12 ADAMTS7 AGBL1 ALDH1A3 ASMT ATP13A5 AVPR2 BCL9L CA3 CABCOCO1 CALCA CASQ2 CCKAR CENPF CHAT CHRNA5 CTIF CTSG DBH DIO3 DRD1 DYNLRB2 EN1 EN2 ENPP3 EOMES F2RL2 FAT2 FBLN2 FBN3 FEZF2 FMOD FREM2 FSCN2 FST GCG GCH1 GDPD2 GSG1L GTSE1 GZMA HBE1 HDC HES5 HPGDS ICOS IGSF5 IL17REL IL33R IL7R IRF4 ITIH2 JCHAIN KCNV1 LCT LHX3 LHX6 LRP1B MICU1 MR1 MRPS30 NCOR2 NHLH1 NTRK1 OXSR1 OXT PAX7 PIF1 PIGR PITX3 PLK1 PMCH POSTN POU2AF1 PRDX4 RDH5 RHAG RRM2 SAMD3 SIX6 SLC10A4 SLC18A2 SLC1A7 SLC27A6 SLC31A2 SLC5A7 SLC6A4 SLC9A2 SMC2 SMPX SPARCL1 SPP1 TBR1 TFAP2A TFAP2B TMPRSS15 TMX1 TNFAIP2 TNFRSF9 TPH2 TRH TWIST1 UNC13B UTS2 UTS2B VAX1 VGLL2 VSX2
Column: pone.0153879.s004.docx-0-Gene
Caption: A complete list of all genes overlapping across generations is found in **S4 Table**  Differentially expressed probes for each treatment group when comparing parents with their offspring.(DOCX)  Click here for additional data file

Paper: PMC4841578
